Source: Rummagene, which extracts columns of genes from supplementary tables. Genes are given as human symbols even where the study used another organism, and not in the table's order.

Genes (7): CELF1, PCYOX1, MEIS2, ZNF532, LPAR6, CMTM3, PDLIM5
Column: v1.xml-Table_6-GENE

Genes (14): H3-3B, DYNLRB1, TMF1, H2AC6, RAP1A, H2BC21, PGRMC1, PPP2R5A, ACTR5, BLCAP, PTCD3, VCP, NFATC2IP, ELF2
Column: v1.xml-Table_8-GENE

Paper: PMC3718008
